Paper: PMC6369708
Source: Rummagene, which extracts columns of genes from supplementary tables. Genes are given as human symbols even where the study used another organism, and not in the table's order.

Column: fimmu-10-00023.nxml--Genetic_defect
Caption: The molecular findings are presented in Tables 3–**7**  Molecular findings in CIDRFXAPRFX5CIITARFXANKZAP70
Genes (13): RFXANK, AK2, PNP, JAK3, ZAP70, RFX5, RAG1, IL7R, RAG2, CIITA, ADA, IL2RG, RFXAP

Column: fimmu-10-00023.nxml--Defective_gene
Caption: The molecular findings are presented in Tables 3–**7**  Molecular findings in CIDRFXAPRFX5CIITARFXANKZAP70
Genes (5): CIITA, ZAP70, RFXANK, RFX5, RFXAP
